Source: Rummagene, which extracts columns of genes from supplementary tables. Genes are given as human symbols even where the study used another organism, and not in the table's order.

Genes (421): PRR5L, FRMD4A, PIK3R1, DGAT2, MYDGF, HTT, NEURL1B, MLLT6, CALHM6, RIN3, ARPC1B, STK24, PPP1R10, ZC3H12D, ZDHHC24, TWIST2, TLN2, SEMA6B, MICAL2, TAF8, FN3KRP, SEC16A, PER2, AVPR1A, SELENOO, JARID2, CPQ, ERC2, TM4SF19, IRS2, SCN11A, ABHD18, CDC42EP2, MYO10, COL4A1, SUSD6, PAPLN, VGLL4, ARHGAP10, TTLL7, CPNE5, TBC1D14, KLHL25, PRRC2A, HSF1, ZNF212, MAP1LC3B2, VPS4A, USB1, PLXND1, CDH23, TNRC18, EIF4EBP1, FAM20C, LAYN, METRNL, SPIRE2, CRLF3, KLHL36, FARS2, MTA1, SP140L, RAI1, FGD2, MR1, CCL13, TENM2, UNKL, ZBTB42, ADAM10, HEPACAM, SLC25A43, TENM4, RUNX3, CAMK1G, TDP1, GPT, SLC1A7, LIPE, LRMDA, ZNF423, SYNE3, IGFL3, MTARC1, COL4A2, UBE2G1, HEG1, TNXB, NRL, PSTPIP2, ANKS1A, TSNARE1, ARHGAP23, ADCY5, RUVBL1, CD86, LRRC25, TMCC3, CLU, ULK4, TMEM184B, SORL1, CSGALNACT2, SH3PXD2A, TOLLIP, CCR7, GPR65, PDGFRB, TRRAP, BMAL2, DCLRE1B, DNAH17, GALNT15, PLA2G2C, PLXDC2, RPH3AL, CFAP410, SLC25A34, PGPEP1, SLC4A1, MYH10, VAC14, SPATA2L, DYNLL2, RUNX1, APOBR, RORA, TMEM131, TBC1D16, COQ8A, NLRC3, CHST11, EHBP1L1, CCND2, FANCA, ZNF395, MB21D2, METTL16, S100A5, EBF3, TMEM184A, ARHGEF10, ACSL1, PLEKHM2, HSD17B2, ASB2, SLC43A1, TK1, SLC12A8, PDXK, RFX8, CDH1, WWOX, SHB, LDLRAD3, RIPOR2, GNA15, ZNF608, CD81, ZNF592, EML2, XIRP1, SUFU, SSU72, CHRNB2, ALX4, ADAMTS9, ACSF2, ZBTB47, RSPH3, PLD6, ITPKB, CSNK1G1, RNASE13, UBXN1, PCNX3, DAPK2, SH3TC1, TRIM27, STK10, LTBP2, EXTL3, PPP1R1A, ZSWIM4, SERPINH1, CTSZ, SDCCAG8, RARA, GLI3, UNC13D, LRIG1, FGD4, CLCA2, WDFY4, SREBF1, COA1, MEX3A, LPCAT1, BGLAP, GRAMD2A, CD300C, GOLGA4, NTF4, TNS3, MED29, FGF6, GATAD2A, GLIS3, TEAD1, SLC29A3, FABP3, ESYT2, GRTP1, PDK2, SLC9A1, RGS10, ZC3H12A, ELF1, FBXO46, PXDN, OXNAD1, SPRYD3, PITPNM2, ZDHHC18, KLF15, SLC9D1, AGK, ZFYVE21, MPEG1, ETV6, ARID3A, CLEC16A, CAPZA2, PIEZO1, FBXL22, HIP1R, EPC1, SCIMP, MAP3K5, SLC2A13, PDZRN3, SLC2A2, CACNB1, ABHD6, RIN2, C1orf21, PARP12, LNX1, TUBGCP2, RASA3, RRP7A, TTC36, ARHGAP15, DCAF5, GMDS, PSMB7, SP2, MYO1G, ITGB7, FBXL14, C1QB, ZFPM1, CCDC88B, PLD4, IRF8, MED13L, EMP1, C14orf180, S100A2, BCL9L, FAM53B, PRPF38B, ZNRF3, LHFPL6, RIPOR3, FOXO1, MACROH2A2, ACADS, B4GALT5, SLC25A22, GCLC, SMIM11, TBC1D1, UAP1, FITM1, FBXW4, KIF7, HSPB7, EPHB3, SVIL, PFKFB3, BATF3, ITGA9, HLA-DMB, COL21A1, HTRA1, LHFPL2, SLC25A33, NOTCH1, ECE1, ESYT1, GINS3, DOK2, C5AR2, KLHL21, RRM2, CCDC57, CHID1, SCN1B, S100B, LETM1, C11orf86, NAV2, SLX9, MPPE1, LNP1, TRIM26, MFHAS1, GRN, TRIO, ZNRF2, MYO15A, ZNF672, PIPOX, ANKRD33B, VOPP1, PDGFC, STN1, CDK14, TECR, NADK, DDAH2, NIBAN1, GATD1, CCT8, KIAA1614, HACL2, LYSMD4, TNFAIP3, GRAMD2B, DYNC2I1, CCDC149, CARS2, PRRC2B, KLF3, PPP1R14A, TRPV2, KIF26B, PRICKLE2, ABTB2, GNB2, FASN, VPS52, CLCN6, CUBN, MAML3, CCR1, PRKAG2, ACACB, SLC46A1, SLC12A7, SFT2D3, EBF1, ZNRF1, LAPTM4B, DUSP16, FOXJ3, CPEB3, GCSAML, LAMA5, DIP2C, YPEL2, SHROOM3, STING1, TMEM63A, HEPN1, PPCDC, VWA3A, AP2A2, HDAC4, NAA30, GTF2H3, BLK, MED1, PPFIBP2, ANKRD11, RGS17, TMEM140, DHRS12, FMNL2, SBNO2, SKI, IGF2BP3, SAMD12, PRXL2A, HRC, SH3BP4, EPS8, DLG5, SAMD11, IGDCC4, PALD1, OSR1, MARF1, PRDM11, CFDP1, PRTFDC1, TAGLN2, OSM, LEFTY2, EFNA5, VMP1, MACF1, GATAD2B, AGPAT4, PDGFRL, CSRNP1, UVRAG, CD1D, LRRC8B, ETS1
Column: 13073_2022_1077_MOESM2_ESM.xlsx-Table_S1-Unnamed_7
Caption: of the dietary variables were significantly associated with VF at P <0.05 (Additional file **2**)  Additional file 2: Table S1. Statistically significant adipose tissue CpGs in relation to visceral fat accumulation at Bonferroni 5% (VF-DMPs). Table S2. Pathway Analysis (IPA) results. Table S3. Statistically significant associations between methylation and gene expression at VF-DMPs. Table S4. meQTLs. Table S5. Diet VF-DMPs. Table S6. Diet-VF mediation by methylation. Table S7. Effect sizes for statistically significant associations with metabolites. Table S8. Metabolic Phenotype results and Replication. Table S9. Validation and Replication Cohort Characteristics. Table S10. GTEx median expression levels in SAT, VAT and Whole Blood. Table S11. Results from Differentially methylated region analysis

Genes (72): TTC36, RARA, PXDN, MACROD1, ACACB, DLG5, CKMT2, DDR1, FLRT1, RGS12, IL10RA, SLC25A22, CCR7, MKNK2, ACSL1, METTL9, LST1, ARID3A, CHST11, ACADS, GCK, MFAP2, CDH23, GINS3, OSR1, GPT, SPRYD3, DOK2, ZFYVE21, DGKA, ZSWIM4, MYO5A, CD81, TM4SF19, DOCK6, SLC1A7, PTK6, PDK2, C14orf180, ABCC1, BRF1, CCR1, PLD6, TRIO, FASN, SREBF1, IRS2, SMARCC2, TTLL7, MAP3K5, SCP2, FGFRL1, LGALS12, PRKAG2, PAPLN, SBNO2, CTSZ, SLC27A2, CD86, ANO6, SLAMF8, CCDC88B, SCRN2, PC, MYO1G, ZC3H12D, C1QB, SH3TC1, PFKFB3, IGSF6, CTSB, DAPK2
Column: 13073_2022_1077_MOESM2_ESM.xlsx-Table_S3-Unnamed_1

Genes (130): PHTF2, DIP2C, YPEL2, PLA2G2C, CACNB1, TMEM140, ETS1, TSPAN3, STARD13, SNX18, LAMC2, ACSF3, PPP1R14A, SPATA2L, TMEM184A, TPCN1, TLE5, EFTUD2, SMOC1, BLK, SLC12A7, HSPB7, LHFPL2, ZFPM1, FRMD4A, SLC2A2, SEPTIN9, IGFL3, GALNT15, SDF4, FBLN2, DDR1, DBNL, MICAL2, ESYT2, AP2A2, PXDN, ABCF1, SLC25A33, RAPGEF2, ITPKB, RGS17, MKNK2, TGFB1I1, RUFY1, LRRC8B, S100B, CENPM, PLD4, SHB, SUFU, SH3PXD2A, GATAD2B, EEF1D, TNS3, AGPAT2, SPRYD3, LPCAT1, FOXO1, FAM20C, PPFIBP2, ARAP1, CHRNB2, MAPKBP1, MYO5A, PC, CD81, GLIS3, ACACB, GNB2, BANP, THRA, SPIRE2, OXNAD1, RNASE13, LAYN, TSNARE1, JARID2, TENM2, TRIM10, MAD1L1, C11orf86, FASN, TMEM91, ADARB1, BGLAP, TMEM131L, TNFSF14, PAPLN, PIEZO1, RIPOR3, ME3, MYDGF, MGLL, FITM1, CARS2, CFAP410, HRH1, GINS3, PRXL2A, SFT2D3, FANCA, KANK2, RPH3AL, B4GALT5, TOLLIP, PPCDC, CAPZA2, KLC1, CSRNP1, ULK4, LAMA5, NUDT1, CLCA2, PRR5L, SMIM11, PLPP3, TMEM184B, ZNF365, LYSMD4, KIF7, HPCAL1, BLCAP, HLA-DMB, MAP1LC3B2, SLC1A7, HOXA3, CTSB, TAF8, RFX8
Column: 13073_2022_1077_MOESM2_ESM.xlsx-Table_S4-Unnamed_2

Genes (12): DGAT2, LAYN, SLC2A2, PPP1R1A, INF2, HEPACAM, RRP7A, PIK3R1, PLPP3, FARS2, ARHGAP23, PC
Column: 13073_2022_1077_MOESM2_ESM.xlsx-Table_S5-Unnamed_5

Genes (6): LAYN, PIK3R1, PC, HEPACAM, SLC2A2, INF2
Column: 13073_2022_1077_MOESM2_ESM.xlsx-Table_S6-Unnamed_2

Genes (9): CHST11, FASN, SREBF1, ACSL1, TAGLN2, PC, TBC1D14, PRRC2A, CFAP410
Column: 13073_2022_1077_MOESM2_ESM.xlsx-Table_S8-Unnamed_1

Genes (76): ZC3H12D, SLC27A2, CKMT2, BRF1, CDH23, SH3TC1, SPRYD3, MYO1G, TRIO, LGALS12, DAPK2, SBNO2, C14orf180, SCRN2, MKNK2, ACACB, TBC1D14, GPT, MFAP2, SCP2, PXDN, DOCK6, MAP3K5, PRKAG2, ANO6, ACSL1, TAGLN2, PFKFB3, SREBF1, METTL9, ZSWIM4, SLC1A7, CCR1, PC, FASN, DLG5, ABCC1, OSR1, IRS2, IGSF6, CHST11, CTSB, ZFYVE21, IL10RA, PLD6, C1QB, TM4SF19, PDK2, ARID3A, MACROD1, CFAP410, MYO5A, FGFRL1, TTLL7, RARA, LST1, SLAMF8, FLRT1, CD81, DGKA, SMARCC2, CCR7, ACADS, CD86, SLC25A22, GCK, PRRC2A, CCDC88B, DOK2, PAPLN, RGS12, GINS3, PTK6, CTSZ, TTC36, DDR1
Column: 13073_2022_1077_MOESM2_ESM.xlsx-Table_S10-Supplementary_Table_10

Genes (2440): DNHD1, ZNF710, CST9L, CDK18, GRAMD2A, NFKBIE, CCDC57, SMAD6, APOL6, TTC7B, DRD3, CCDC149, PACSIN1, DAPP1, NINJ2, ENO4, MS4A10, SIX2, DSCAM, ATP2A3, GIGYF1, FCGR2A, SPRY1, ELAVL4, CPEB3, TNNC1, RNF166, KNSTRN, CARD14, PANX2, GPR162, RNF5, DYRK4, AVP, NRXN2, SLC36A2, IL18BP, GSE1, CHID1, HSF5, CHST15, KLHL31, RADIL, LOXL2, GAK, NR2F2, MAP1LC3A, CUX1, FGFR2, EFEMP2, GPT2, AP2A2, HMGA1, CASZ1, DPEP1, MTF2, FIS1, REXO1, NGB, TRARG1, GAS2L3, MAP1LC3B2, KMT2E, FCER2, MPO, GNLY, RASGRF2, HK2, ATP5MC2, HOXA1, ABCG1, KDM6B, MAB21L3, URAD, CYB5A, USP46, IARS2, BCL7A, CD22, AIFM2, TMEM63A, CDC42EP5, ZFP57, CDKN1A, GATD3, SLC25A22, POP7, ZIC5, MAEA, TPCN2, SACK1F, IGF2BP1, SEPHS1, ARID3A, FARP1, MED24, CFAP97D1, PARP10, COPG2, VWF, WNT5A, LGALS2, FOXK1, KCTD10, RPS6KA4, TLX3, SPRED2, PTPRN, GLRA1, TMPRSS4, BRD2, TBC1D1, ZNRF3, UBE2I, SCN11A, SRSF1, AXIN1, ILDR2, ITGA7, ZNF771, PROZ, TRPC4AP, SHC2, ARID1B, ADAMTS2, PER2, CAPN1, CIRBP, ELF1, FGGY, TBX4, MS4A6A, SCN2B, MYLK4, CNPY1, ICAM3, ADAMTS3, FBLN7, DHRS12, CD33, MRPS6, GMDS, SPPL2B, PSMB8, IFT122, NSG1, ZSCAN18, BEST3, KLHL21, MTCL2, DGKZ, MAS1L, CCNG2, ACSL5, BEST2, NDRG1, MXD3, ABCA4, DAZAP1, EEF1A2, INHBC, MOG, EEF2, CLDN11, WDR20, PIP5K1C, CTDP1, SORL1, ZC3H12D, ACLY, SLC17A9, MGAT3, RPN1, DPYSL5, TRIM72, DIXDC1, PRAG1, ZNF365, CRTC1, TSPAN15, TSPAN8, ACTMAP, SGF29, ATP10A, NAALADL1, PPDPF, CNRIP1, KLHDC8A, STOX2, BHLHE40, WDR1, DBX1, KLHL33, SCARB1, SLC25A44, IGF1R, TGFBR2, B3GALT6, CYTH4, GGT6, HELZ2, CDT1, GTF3C4, PKP1, TELO2, DIDO1, PRRC2B, ROBO4, SCUBE1, TXNDC11, ITGAX, MYLK2, MPL, APOA4, KCNE1, LINGO1, WAS, CDH9, PER1, NME9, TNS3, TBX10, ECHDC1, HSPA12B, CARS2, BLCAP, DENND1C, SH3TC1, SCARF2, PTPN7, PRKRIP1, TNNT1, CLDN16, GAS2L1, TRPM1, ANKS3, GNB2, CLINT1, PPP1R1B, TSC22D1, PYY, HHIPL1, LIMS2, ZBTB7A, LDLRAD2, CECR2, S100B, PDE1A, PPP1R9A, RBPMS, MACROH2A1, MEFV, ACHE, CDH17, SCN4A, LGI4, SPEG, MRGPRF, ENPEP, ANGPT4, APOA5, TAGLN2, GIPR, ITGA2B, ZHX2, ASAP1, ECHDC3, TSC2, CREB5, LTBP4, ZBTB22, EML1, TNRC18, ABL1, SH3RF3, HLA-DRA, LBP, SINHCAF, LMF1, CDC42EP2, ZNF454, CHRNB1, ZFR2, ATP6V1E2, TMEM40, VENTX, TNK1, SLC10A6, CEP170B, DAGLA, PHACTR1, PITPNM2, NFIC, GBE1, DDC, DUS1L, NR2F6, SASH3, RHOB, KIF12, ZACN, WIZ, CCN1, GJC2, COL6A2, CD6, TSEN54, C12orf75, SRGAP3, P2RX1, CDKL2, DUOX2, GABRB3, SLIT3, ATG2B, GIPC2, MLC1, TECPR2, CANT1, RCC2, AFAP1L2, CAMKV, SLC6A13, HRH1, FES, PLPBP, MCF2L, GRK2, ABI3, KLF15, PSME3, CCDC136, S100A5, SDK1, SYTL1, SH3BP4, EMC3, SOAT2, CBFA2T3, SH2D4B, IRX3, CDH24, AGPAT2, PLA2G3, SPRY2, RBFOX3, HAMP, SERPINF2, ADRA1D, CDC42BPB, PRR5L, SIPA1L2, PRSS36, ADCY6, RAB37, SLC15A2, VSIG4, RPL22, CACNA2D2, VWCE, IFITM10, PROS1, CLDN9, TNXB, RAP1GAP, RFTN2, CELF2, MACROD1, SLCO1C1, ZNF69, DOCK4, MYOF, KCNMA1, SLC6A18, PTPRG, NUAK1, ZNF532, ABCB4, OTUB2, PPP1R18, NT5C, PDGFA, COL14A1, SH3PXD2B, NDST1, CD81, GRK1, IL1B, MIB2, METTL16, NR5A1, ENGASE, TNNC2, GPAM, CCDC9B, IGLON5, NR1H2, MSRA, PAPPA2, CAP2, NFU1, PDE7A, MS4A4A, AJAP1, C1orf52, KSR1, ANK2, LZTS2, ABTB2, SDK2, SLC22A8, NAXD, PLD4, ZFPM1, RPS6KA2, FOXO1, GCNT2, CCSER1, ARHGAP45, ADORA1, SERPINA1, PRDM6, CHCHD6, MAPK7, LARP1, LMO2, FAM149A, UBAC2, RB1, UCKL1, SOWAHB, TMEM184A, D2HGDH, C4orf51, LMNB2, TRAK1, APLP2, SPIRE2, TUBGCP6, PGCKA1, RBM4B, SH3BP5, ACTN3, SUOX, SFXN5, SLC22A7, PC, GFOD1, CCT3, GALNT9, CMIP, DENND11, PHKG1, ZBTB45, RASAL3, GNPNAT1, GLB1, CD1D, RETREG1, CHST14, TLCD3A, ZDHHC1, NLRP3, UGT3A1, DOT1L, APOM, ANK3, DLGAP2, RCAN2, GPSM3, PEMT, TMEM187, NALF1, DNAH1, STAT3, PXN, TBC1D14, SLX4, RIPOR2, ATG7, RPL10, PTPRF, SULT1C4, RANBP3L, PLAT, TECR, SPARC, TRIM66, MOCS1, RAP1GAP2, SLC25A33, TBATA, BCAR1, KCNJ5, ZYG11A, WDR37, DNAJB6, ABHD10, MYL6, PLIN4, UNC93B1, MRPL23, ESYT2, ZSCAN1, NDRG4, ARL5C, AGO2, CYTH3, ALDOA, GNGT2, IL2RA, MSX1, ZNF626, CNMD, MON1A, FOXI1, CFP, NR1H3, TREML2, SLC4A3, CST7, CCDC88C, FAR2, TSNARE1, CRK, OTOP3, CELSR3, CD36, SLC7A7, GAA, FLT4, RCAN3, NFAM1, SLC7A5, RALGDS, SHC1, KAT5, ABLIM1, AMPD3, DUSP8, PATL2, MPIG6B, KIF3A, STX5, RWDD2B, KIRREL3, WDR86, LRMDA, ABRA, SALL4, MYOD1, FAM110A, CIT, SLC8A1, ANKLE2, STC2, METTL22, STX1A, ADD3, P2RY6, MAP10, CAVIN3, PPP1R3G, DHRS7B, CEP104, ETS1, SCGN, CDK2AP1, RAI1, MBD6, CCDC170, FERMT1, PALMD, SYN3, GOT1L1, FIGLA, NRN1, CBX4, RHOJ, LHFPL6, NIPA1, TGFB1I1, SECTM1, EIPR1, NECTIN1, OSR1, PIAS4, EBF4, FGF20, SLC20A1, SRCIN1, FAM163A, ANK1, ACCS, SSBP3, BEGAIN, SEMA6B, ATP2B1, TAGLN, JAML, ZNF578, STX2, IRGM, LGALS3BP, AMOTL1, SPATA2L, FYB1, ARAP3, AMZ1, NPM2, SHE, CRYGN, HIF3A, CYTH1, MKNK1, TULP3, DIP2C, TTPA, ADGRG7, HOXA11, TP53RK, WNT9B, PHYHD1, GRIK2, KCP, PELI3, PHAX, CD34, DLX4, FAM111A, ACACB, DRC11, AGTRAP, RUNX2, L1CAM, SMAD7, ZNF217, SMARCA4, PRSS57, SHISA6, IGSF9B, PROB1, SAMD11, RAB3IL1, MEAK7, SUN1, SLC22A23, MYO1F, SLC38A5, UHRF1, SYNE3, AXL, CD101, SPON2, PCNX3, STK32C, PKIG, TMC3, GLIS1, PRICKLE1, LGALS3, PRKAG2, RNF40, ITPKB, RIN2, GPR37L1, TNFAIP3, TOLLIP, PLEKHH3, MACROD2, CLEC11A, NACC2, VIPR2, IGF1, CUX2, IRAG1, IRX4, HYAL1, HIVEP3, RILP, RASIP1, KDM2B, ATP4B, MTA1, ASB10, SEMA4C, PRPF38B, FGF18, GRK5, DNAH10, PCIF1, COMP, GLRB, TKFC, MCM7, RPS9, ODF1, EHBP1L1, CX3CL1, IRX2, ZC3H12A, CTHRC1, SLX9, LRCOL1, POU5F1, CIMIP2B, EPHA10, NHSL1, CHRNA4, CHD5, RBM47, MYO10, TEK, LTBP3, FGF8, POMC, DNMT3B, VAV1, ARHGEF3, PSD4, CYBC1, KIF13A, ARL9, KCNIP4, PCID2, GNAS, PCDH19, PDE4DIP, RASSF4, BLK, GNG7, PLEKHG7, TLE3, CMYA5, HEBP1, ARHGEF10, TP73, DHRS3, PRF1, ALKBH2, GPX4, FBXO17, MAFK, POLD3, PGS1, S1PR4, CDK4, COL4A3, RNF44, SLC12A9, PITX2, FUT6, BIRC7, ADGRB2, SLC30A3, NEDD9, DCT, NRG2, KLHL26, TPRG1, CFAP44, ERICH1, ACSL1, MLLT1, ZHX3, ZNF354C, OBSCN, TCIRG1, SMURF1, ZNF668, SIM1, TRIM26, CXCL3, EPPK1, TMEM119, IL1RAPL2, E2F2, WDR27, MBP, TCEA2, ANKRD9, USP20, CENPV, TUBB1, RPLP2, VWA1, IKZF1, LRRN4, NADK, HS3ST3B1, FHL1, ACKR3, TRIP10, EBF1, RIMBP2, USP36, VSTM4, SLITRK6, IQGAP2, ABCB1, DPPA4, PHLDB2, TCN1, FOXE3, LRP6, TAMALIN, ITGAM, PALD1, SFTPC, CGN, CAPN2, LDHD, RFLNA, POLR2A, LETM1, CDR2, LMNTD1, PRDM13, MMP14, ABCF1, PXDNL, TMEM37, MYOM2, EIF2B5, MPRIP, THRA, CRB2, PFKFB3, TSBP1, ST8SIA3, PHC2, WNK4, CDKN1C, LRIG1, CCDC8, DAB2IP, EDA, NTNG2, SCN4B, RFC2, RASGRF1, KLF7, BIN2, SLC25A18, MSANTD1, CACNA2D4, SLC8A2, GORASP2, BCHE, HSD3B2, ATP11A, PLXND1, GALR3, COL6A3, CDHR3, VXN, ACTRT2, TRIM40, SLAMF8, MEGF6, TSKU, NAP1L4, E2F5, DUSP15, FRMD4B, KCNA4, ASAP2, CPEB1, CFAP73, NSMCE1, CHRM3, NOTCH1, ASGR2, KRTDAP, RREB1, FCGRT, RBM24, TENT4B, LRRC32, COL9A2, MDFIC, TRPV2, CASQ1, KRT5, ZNF513, APBB2, GP1BA, RASA3, CTNND2, SPNS2, WWC3, ISG20, SGK2, NFASC, IL34, MLXIP, CTDSPL, STK35, COQ8A, MAN2A2, NYNRIN, DLGAP4, DRGX, SYTL3, FAP, KLHDC4, ZNF418, CYP4B1, VPS52, VGLL4, SLC5A6, DDR2, NHLRC3, TBL1XR1, ELOVL7, LACTB, DGLUCY, NPHP4, MYL3, GPRC5C, C20orf202, ADH1C, GPR65, SMAD9, ATF6B, RHBDF2, SPEN, GRIK4, COLEC11, RRBP1, EP400, PARVG, HEPACAM, LPL, ZNF512B, METTL27, C10orf90, KLHL3, CPM, FSTL3, ZBTB20, MIDEAS, ARMC9, BTBD9, HLA-DPA1, SLC16A3, SYT7, RER1, DEPDC5, SLC1A4, KMT5B, ADGRA2, PRG4, IGFBP2, ITM2C, CIMIP6, PHACTR2, BMF, ROR2, ARHGAP25, BACH2, FGFR3, KIF26A, PRKCA, COQ10A, LTBR, IQSEC1, TACC2, PRLHR, FBXO27, GDI2, MYLK, TP53I11, KCNAB3, GRB2, TRPM2, RFX1, UBE3B, SHANK2, HOXD10, PRX, PPP1R1C, CTDSP1, GLIS2, APOBEC3A, TGFBI, VWA3B, NPFFR1, COL5A2, PLXNA4, CALHM3, TES, LST1, DNAAF5, RGS1, KRT8, KIF17, LPCAT1, ARHGEF28, INF2, PRKCZ, RAB34, PGF, ADGRA1, HHEX, SLC18A1, CSNK1E, GLI2, SPART, ARHGEF26, TUBGCP2, PADI4, ULK2, ATOH8, RPA1, TAGLN3, FHDC1, DIO3, ALOX5, ASB4, SQSTM1, SPDYE4, RARA, CDH1, KLHL29, DUSP4, AVPR1B, NR2E1, CFAP161, RASSF1, PILRA, PIM1, DUSP22, FBN2, PRKACA, TAS1R1, ADAM33, NR2F1, PFKP, FCHO1, RTN1, BTBD3, HOPX, GABBR1, RANBP17, SELENOW, LHX6, ALX4, LHPP, PLEC, CAMK2B, NAT14, DES, ICAM5, CXXC5, PNPLA7, AKAP19, LHX5, CCDC106, PDZD7, CCDC152, TMC6, PAQR6, PSTPIP1, SCUBE3, WDR90, MESP1, KCNS1, AFF1, NDEL1, RGS14, CD86, EPB41L1, IRS1, CETP, CSGALNACT1, CNR2, TACR2, CLEC4A, DAND5, EPHA2, NHERF2, TMEM92, MAP3K6, LRATD2, ELANE, DAO, BTNL9, ESPNL, CENPM, KANK4, RXRA, PTGDS, SLC15A1, MROH6, SLC43A3, LRRC2, PTPRC, FBLN1, ARID1A, INPP5J, AGPAT3, ZC3H3, RIN3, LPGAT1, RNF112, RAX2, SEMA6A, WT1, SPSB4, PPP1R3F, PLCL2, NBEA, ARHGAP15, BRD4, FOXK2, MNT, SLC3A2, KCNS3, BAZ2A, ZBTB38, PDIA5, SELENOP, SLC19A3, FMO2, AP3D1, NEDD4L, IGFBP4, HELT, FGF23, OSBPL5, DRAXIN, CCND2, GJD4, LAMB3, ACOXL, MKNK2, ARHGEF16, PHYH, HHIPL2, CBFA2T2, CAPG, TMEM273, FERMT3, SMKR1, PITPNC1, ZYX, CASKIN2, PKLR, TSLP, ADAM19, RAB11B, FKRP, C5AR2, DOCK9, PDE6B, KCNC1, PYCARD, MED13L, TRIM10, SYT8, SIGLEC12, PIK3CD, SHTN1, TAFA5, RAB13, TBCD, TSPAN9, TOP1MT, TTC22, ITIH5, NFATC2, TTC28, TK1, GSDMA, AIRE, DCC, CSTA, FGF21, MEIS2, MMP7, ZDHHC23, ICMT, PHYHIP, TBX3, FSD1, TREM1, CHD3, PML, AIM2, RUNX3, EXOC3L1, MMP12, FBXW8, TAFA3, SLC8A3, C1orf174, AR, PSORS1C1, DDAH2, FOXP4, COL4A2, SLC25A25, DOK2, CBX5, IFI27, CPA1, HIC2, FAM171A1, KIF25, METRNL, TGIF1, IL17D, IL4I1, WNT16, DPYS, RFX8, GOLGA3, TCF7L1, C1QTNF2, TMC7, C1QB, DYNC2I1, CHADL, CYP4F12, ADA2, TBKBP1, TIAM2, TACC1, CLIC6, ZNF280A, FOXP1, TEAD1, NOP56, CCDC33, SLC37A3, AZU1, CFTR, ZAR1L, SLC39A10, GPIHBP1, SLC12A6, VEGFA, NEFH, ANKRD45, NFE2L3, FAM110D, ADHFE1, COPS9, TRRAP, IRF8, ARL15, FN3KRP, LRRC61, TMEM88, TGM3, INHBB, KIF1A, LHX3, HMGN4, ANKRD44, PLEKHG6, OSBPL1A, FDFT1, HLCS, ABHD16B, PHETA2, ANKRD11, ZNF790, CYFIP1, PLD5, H2AC11, APBB1IP, SOCS2, RARG, NFATC4, HDAC9, LHFPL4, MUC5B, TRABD2B, KCNH3, MGAT4B, CYTIP, CNTN2, HOXC4, ANO7, MGAT1, MAMSTR, NANOS2, CD300C, RGL3, CHST3, SLC29A1, PDE4D, EFS, CMKLR1, TXLNB, FBXO2, NAGLU, IRF5, AKAP6, RNF149, TTLL8, GOLT1A, IRX1, CELSR1, EHD1, NEURL1B, DEF8, CLDN15, PROX2, GLYAT, ELL, NUPR1, NCOR2, VWA3A, EPN1, ZNF777, KBTBD11, CAPN10, BRD1, TTC39C, LAX1, PHRF1, ACACA, RCN1, GARIN5B, MEGF10, SLC12A4, NPAS4, BNIP3, SPATA20, TIGD3, ZNF300, TBC1D25, EHD4, GRM4, TRAPPC9, RERE, WDR18, KCNH2, MBNL3, PLIN5, DPYSL4, TRIM7, FAM120B, EMP2, POR, CFAP92, EMCN, TTBK1, BTLA, PXDN, FIBCD1, THAP3, LMTK1, ARSG, RASGEF1A, ERCC1, CACNA2D1, NFIL3, ELF4, RING1, ADORA3, GNA11, VAV2, ZSWIM4, TSGA13, MRAP, EXPH5, FBN3, DTNA, NAT1, KLKB1, ATAD3C, RHOU, BCL11A, LFNG, COXFA4, FZD9, CCDC68, MAML3, TP53AIP1, TANGO2, CD4, ALDH3B1, VWA7, TRIM69, SLC1A3, SLC47A1, AIPL1, FOLR3, CACNA1C, FAXDC2, DHCR24, HOXA2, SPMIP4, RAB32, MEOX1, WNT5B, TFDP1, CLN8, UNC79, NLRC3, RASL10B, LPAR5, PRTN3, DLC1, FOXS1, ANKRD33B, ARF1, E2F4, SNX21, CCR7, TNK2, ZNF343, F7, GATA2, DNAH17, ARHGAP22, KCNMB3, TECPR1, NES, C1QTNF1, BEND4, TMEM218, BMP4, TRAF1, NKX6-3, NR4A2, NSFL1C, UPF1, CNOT12, AMMECR1L, CXCR3, RIPOR1, CLEC1A, ARHGAP12, NTS, TXNDC15, LZTS3, LRRN4CL, SMAD3, PRDM11, RASL11B, SH3D19, KIF21B, PMEPA1, GLYR1, ANO2, PKHD1L1, RXRB, WIPF3, RPH3AL, PLTP, CHLSN, WNT2, LTBP1, AKAP8L, NXN, DTX1, IRS2, ADORA2B, C2CD2L, MBNL2, OBSL1, PDE10A, TTLL6, ELMO1, RUNX1T1, FGF1, CREB3L1, EPHX1, MPP3, DUSP14, PNPLA2, SOX17, GIPC1, NDUFS2, PLCH1, ZNF239, AKT1, SLC35C1, PENK, RPTOR, PRUNE2, LDB3, GPR35, SF1, FOXN3, SH2B2, MAFF, PRDM16, CD82, MYH14, EBF3, PDE2A, SLC6A11, ABCC4, FAM107A, DPYSL2, CSF2RB, IQCE, APOLD1, SIAH1, SNX20, ELF5, CPN2, NIBAN3, NFIX, HSPB8, ISLR2, HTR3A, CRIP2, THAP4, RCAN1, LRFN3, RESP18, HUS1, ABCC10, RGS10, DPF3, PYROXD2, ZAP70, PLCD3, SELENBP1, CEP112, GTF2H3, EOGT, TRIM15, MZB1, MAML1, TENM2, TNFSF14, UCN, MFAP4, CD79B, NOTCH4, IL1RN, PMEL, ZBTB47, SLC38A7, ACVRL1, KCNK4, SIPA1, SCIN, DNMT3A, DHX58, HBEGF, ZNF638, TBC1D10B, CDH23, RAD51B, TGM5, B3GAT1, CDC42EP4, HR, COL11A1, RGS6, PKM, TMEM53, HCAR1, PSPH, CDC42EP1, CSF2, PLCB2, CAPZB, CES4A, AKAP12, AHRR, GALNS, TRIM8, SP6, SLC2A13, GPD1, HTR3B, SLAMF7, C2orf80, CCR3, NRL, MLLT6, C3orf52, LIPA, PALM, PRND, PEBP4, MACF1, LITAF, LTB4R, B4GALNT1, GAPDH, GTPBP3, PDCD1, SKIDA1, CIART, RASSF5, C3, GJC1, RALGAPA2, JARID2, NOXA1, PWWP2B, MALL, FAM3B, DLL1, FGD4, MRPL52, ADGRG5, TGFBR1, SLC38A10, DENND3, WBP1L, NTM, RASSF3, BIK, CKB, C2CD2, CFAP43, ZCCHC14, MTMR11, ATP8A2, VAMP8, PTBP1, WNT10A, DACT3, CCM2L, GLI3, TMPRSS5, OTX1, CCKAR, ABR, ANKRD29, TPRA1, TCP11, CCL13, IGF2BP3, BRF1, KALRN, BBOX1, LRP5, LGALS12, AGAP1, PPP2R3A, ARHGAP44, PABPC4L, METTL9, LINGO3, NEUROG1, IMPACT, DAZAP2, AQP2, ART3, CAVIN1, TBXAS1, TRIM29, CALHM2, SLC44A2, COL16A1, CASQ2, NUDT1, STK3, SLC22A1, SHROOM1, GPD2, UBXN6, MATN3, MAPK3, SIX1, BANP, BEND6, RNF223, PNKD, INHBE, SLC11A1, HAL, ST3GAL4, PDZK1, WDR72, SLC30A2, SLC43A2, ACAP1, GRB10, S100A4, PTPN6, BCL2, GRHL2, HTR6, USP6NL, ENOX1, UST, GRB7, EVC2, SLC22A3, TFR2, GDPD3, DPT, SNX8, MOCOS, ANO6, RHBDL2, PNMA8A, DSCAML1, NYAP1, DRC4, PYGO2, PARVA, NOL4L, TNF, CSRNP1, TNRC6C, MAPK4, LCTL, GPR6, SLC12A8, FBRSL1, CD59, PFN3, MTSS1, WNK2, PRXL2A, PACRG, USP42, TRIM54, GALNT15, BAIAP2, BATF, SNX29, TLE2, DDHD2, SLC16A14, SETD7, MOSPD3, GCSAML, ZNF106, CD58, MYO1C, AOC3, CRYBG3, ADAMTS8, FEZ1, ALDH7A1, GTF3C1, AFF3, TSPOAP1, NIT1, LDLRAD3, MAN1C1, PTPRE, LTA, SND1, RBMS1, RNF144B, GNA15, EFNB2, SFXN2, FAM180A, RAB3B, GYPC, SRL, PPP1R10, SAMD4A, CDHR5, SCAF11, CHRNE, PIEZO1, ELN, DNAI3, EXTL3, KLB, PTK6, TREX2, DHX16, GNL1, NKX6-2, CHD8, BCL6, OSGIN1, AMPD2, QPRT, NLRP12, CCR2, NR3C1, ORMDL3, NDUFS6, ANKS1A, FEZF2, HIGD1B, ALPK3, FBXO40, PKDCC, MCRIP2, XAF1, KDM4B, SDF4, CHD2, SOX30, PAPLN, ARID5A, EMP3, CCNY, PPP2R2D, TWIST1, JAKMIP3, SASH1, AVIL, CCDC154, PIGG, BCL2L11, TRIM2, PTDSS2, SLC12A7, C2CD4A, OSM, DLX5, SRRD, LGMN, UNC13D, SMOC2, CCN4, LAMC2, HNRNPUL1, SLCO2B1, HOXC12, PTPRM, WHRN, COL5A1, P2RX7, PHLDA3, OSTM1, FREM2, ANGPT1, PLCH2, LCP1, LARGE2, DAAM2, VAC14, SLC4A4, SH3PXD2A, POLE, SLC43A1, CYB5R2, ANO8, ESRP2, GAL3ST3, SH2D4A, TESMIN, HIP1R, SNORC, VOPP1, SEC61A1, KCTD1, CRYBB1, IL12RB1, CHST12, KIAA0513, WRAP73, SEMA6D, ELK3, BTNL2, SLC45A1, MGRN1, TNFRSF1A, AURKC, MSX2, DOK3, PRR5, SFSWAP, FRMD1, C1QTNF6, WWP2, ZNF875, EFNB1, ADGRL4, MMP15, RAI14, PISD, NRG1, C5orf63, PLPP3, MORF4L1, UMODL1, MGAT5, CELF4, ARHGEF19, ITGB2, HK1, NSD3, GEM, ITGAE, CYP4X1, ADRA1A, MAD1L1, ARHGEF40, PHPT1, CCL8, GFAP, ZNF844, EPHB4, TRIO, LSP1, RGMA, IFT140, SACS, NAV2, ADPRHL1, FBXW7, CUEDC1, GCK, LGR6, RASGEF1C, MR1, ZNF672, SYNGAP1, ZDHHC14, FAM234B, CAMTA1, TCAP, KIAA0930, MGAT5B, SAMD14, HPGDS, CHRNA6, KMT2C, SUFU, MPEG1, LMAN1L, MYO7A, ATP9A, SLCO4A1, KCNJ9, DAPK2, NLRP1, SPI1, IGDCC3, ZZEF1, PITPNM3, ATF4, UPF3B, CCDC116, WDFY4, ZKSCAN1, CD247, KIF13B, RGS22, DEGS2, SPATS2, CDCA3, ACADS, FGFBP1, RPS6KA1, PACS2, TCF7L2, NEK6, NHSL3, ZFTA, PGBD5, AOAH, KLHDC9, CASP8, COBL, MXRA7, CALB1, VARS1, SLC45A4, PRKN, SCRN2, S100A2, ACAT1, IFFO2, UCP3, APOL3, HMGB1, ODAD4, CYB5R3, ASPNAT, STING1, RAPGEF4, EARS2, GFPT2, F2R, SOX3, TRPM4, SLC37A1, SAYSD1, CLSTN1, PIP, FKBP10, RALB, MX1, EEIG1, SLC9A3, MAP4K4, CCNF, SOD3, NOD2, PBDC1, CRYAB, VRTN, CCHCR1, INPP5A, P2RY4, NREP, SYNJ2, NR4A1, KANK2, RAB11FIP1, TRIM71, FAM107B, CLEC2L, SLC9D1, CAB39L, CD48, RRM2, PCK1, QRFPR, MAP3K21, HSPB6, CFAP46, SLC39A13, SIRPB2, KAZALD1, MYBPC1, TMEM201, ST6GALNAC6, WIPI2, MB, GNA12, TSPYL5, TOX2, GJB6, ECE1, TMEM181, ZIC1, VPS53, GFI1, PTPN21, KCTD5, DRICH1, CDH20, CYRIA, TTLL7, CLN6, TGFBR3, MS4A1, DCP1A, MYO1G, TBX18, SPSB1, TENT4A, PTK2B, BAIAP3, IL17RC, ASAP3, HDAC3, UCHL1, PLXNB2, TAPBP, SYNPO, TRMT44, LAPTM5, TMEM11, SLC22A2, TCERG1L, CTTN, PPARG, ACOT7, KRT7, FBLN2, FAM20C, TPCN1, VPS13D, DENND2B, DEDD2, LRRC15, SORCS2, AOC1, LPXN, SLC66A1, HOXD3, CALD1, CPEB4, F2, ADAMTS15, YIF1A, ACSF3, GPX3, SORBS2, LAG3, ACY3, AIF1, TNNT3, KIAA1217, DBNL, NAV3, CPLX1, KANSL1, ICAM2, PNPLA4, PUM3, ZNF732, CDK5, TGIF2-RAB5IF, ZNF775, GDF5, PTPRN2, MAPK15, SVIL, PLXNC1, SCAND3, MYO9B, CAMP, CCDC70, NID1, TPM4, ZFHX3, TRAF3IP3, ADGRD1, COL11A2, SYNPO2, CIDEC, ESR1, APOC3, RGS12, KLHL17, ADAMTS10, FRMD4A, CHST11, CKAP4, HEXD, MARCKSL1, CAMK2G, SPOCK2, ABTB3, SBNO2, TRAP1, CDH3, THEMIS2, MAP3K14, EHMT1, COL4A1, EFCC1, PPFIA1, PAX7, ITPK1, LTF, CCDC85C, ASIC2, CYP27C1, MAP3K5, MECOM, UBE2C, CABCOCO1, VMO1, RASD1, ARHGEF7, IPCEF1, TNFRSF19, EDNRA, EIF3B, AGPAT4, DMTN, PLEKHA7, KIF6, RNASE3, RP1L1, ANP32A, HOOK2, ACRBP, PRR12, SPTBN1, NAPEPLD, DENND6B, SOX8, CD300LB, TCEA3, NFATC1, AKR1B10, KAZN, MPP4, CAMK2A, PRKAR1B, DLL4, UVRAG, HEYL, FAM110B, MAGI1, CASP10, WFIKKN2, RCVRN, RASSF2, KCNT1, FASN, TNFAIP8, MSI2, TMPRSS6, ACTN1, LCN8, LHFPL2, BAG6, RNF182, SEC16A, HHAT, CD5, RBPMS2, EXT1, MSR1, NFIA, SFRP5, EXOC6, RAPGEF2, NTHL1, SKI, ASIC3, TBC1D16, PDXK, DLK1, MLXIPL, UNC5B, HTRA1, HSF1, TMEM132B, CNTN6, CASP7, PNLDC1, ANKRD55, IL27, HMGCS2, PRSS8, PLA2G5, TRIP13, FAM193B, UCMA, TMEM64, RBM33, SEC24C, NDUFS8, PROM1, CFAP45, ESYT3, ALDH1L1, PRRC2A, CTBP1, CORO1A, ARFGAP1, ISYNA1, MUC4, RNF212B, ENOPH1, PDZRN4, RAB35, ASPSCR1, ALDH3A1, EDNRB, ARHGDIG, TFF2, FBXL7, ST7, NOD1, TENM4, CLU, ARHGAP31, CSF1, TRAF3, GIMAP7, MTA3, TMEM184B, A2M, CTBP2, TYMP, BOC, FYB2, CCDC184, ZHX1, GABRD, EGFLAM, ACBD4, CARD11, CBS, HK3, IFFO1, TNS4, SLC26A9, LIMCH1, FOXP2, MTMR7, NUB1, SGK1, PLAGL1, FIP1L1, HEPACAM2, BTBD17, SOX21, PPP2R2C, NHLH2, PAM, CABP1, CRACDL, ARHGAP23, ITIH1, ZNF575, COL7A1, STARD13, PDLIM7, SEMA5B, COL23A1, MLPH, LILRB4, CHIT1, CCM2, PSPN, EEF1D, EPHB2, ZNF697, CACNA1H, FMOD, SCOC, POLR1A, KCNQ1, CA3, NTN3, GAS7, TST, SLC6A20, LEP, KCNAB2, PLEKHB1, RPL5, HID1, AVPR1A, FBXL18, CLEC16A, PRICKLE2, GNMT, SERPING1, NPL, KCNN4, CCL24, EEPD1, AGL, NPR3, ACAP3, SULT1E1, PLCD4, CCDC88B, HSP90AB1, KLHDC8B, SLFNL1, GAD1, TTYH3, PPY, ITGB7, ERBB3, RETSAT, TEF, TBX1, CDH22, PDZD2, CPT1A, ST3GAL1, NSUN7, ZNF827, GPR39, SEC14L1, ME3, TYROBP, ZMIZ1, PARM1, FBRS, FBN1, OR9Q1, LYN, CTSZ, EFHD2, SPECC1, FGFRL1, TRIM27, CYP26B1, COL18A1, TSPAN4, SLC44A4, NKAIN3, DPH1, CYP27B1, TC2N, BTK, REEP4, CD69, EPB41, EHMT2, COASY, SKAP1, PLEKHG3, CCDC80, FLOT1, KLK15, PIK3R1, MGLL, MS4A3, ADTRP, ZNF514, SLC19A1, ARHGAP39, DDR1, GRN, ADGRF5, SRRM3, MDFI, MYH9, IL1A, SPARCL1, LRP1, CLIP2, SORBS1, IL20, GUCY2D, HTT, FILIP1, LRAT, PIRT, RP2, MAMDC2, TGFB1, TGM2, LMX1A, SSTR3, CCDC42, HIP1, RUNX1, NOSTRIN, ATG4B, ZBTB46, ENPP2, TXNRD2, ZFAND4, ZNF423, TDO2, PRRT1, LYSMD4, UBE2E3, HDAC4
Column: 13073_2022_1077_MOESM2_ESM.xlsx-Table_S11-Unnamed_12

Paper: PMC9290282
